Paper: PMC7993454
Source: Rummagene, which extracts columns of genes from supplementary tables. Genes are given as human symbols even where the study used another organism, and not in the table's order.

Column: 12885_2021_Article_8061.nxml--Unnamed_0
Caption: The immunohistochemical results are presented in Table **4**  Immunohistochemical characteristics of patientsHNF1βWT-1ERPRNapsinACK7P53P16PAX8CK20CD10CD15VimCA125
Genes (8): WT1, FUT4, PAX8, KRT7, MUC16, MME, CDKN2A, TP53
